Paper: PMC8176292
Gene lists read by software from the paper's tables and supplementary files (Rummagene). Names were converted to human gene symbols, whatever the organism studied; row order is not kept.

Column: mmc2.xlsx-IRvsI-Gene_name
Genes (441): CALR PYM1 NACA SCO1 NHERF1 DAP SPP2 UGGT1 DDT EML2 NDUFA3 FAU SEPTIN5 PGM2 KGD4 MIMS1 SYNCRIP IMPA1 PDCD5 MOK PSMB4 CCDC146 GPC1 JPT2 GPALPP1 COPS2 AKR1A1 ACTN4 XPO4 LZIC DR1 TKT TSPAN3 DNAJC9 POGLUT3 NME1 LUC7L YWHAG TIMM44 UGP2 F13A1 RPL18 CAB39 YBX3 NIPSNAP3A CDC16 LMNB2 CNMD FKBP1A TPD52L2 PDIA5 UBE2D2 DDAH1 C6orf47 CCT2 LSM8 SH3BGRL SAFB ELP2 GOT1 DES KDELR2 ENSA ZNF22 TLN2 RCN1 MRPL57 CHM ENO1 ARHGAP1 ARSB CSTB GPX3 HSPA6 ILF3 DARS2 CLTC CCDC12 B2M RRS1 CHGB WDR87 H1-0 NOL12 TRAF2 SZRD1 MARCKSL1 CAST SUB1 CYBRD1 EIF2B5 LTA4H G3BP2 MDH1 DBI SRP9 ECM1 ARHGDIA USP32 CAPG ELAVL3 GEM RDX POLR2G HMGN4 SRSF2 NUCKS1 ENO2 DENR LLPH NDUFAF2 TPD52 TRAPPC13 GPS1 TXN YBX1 B4GALT4 TBCA AKAP5 APOC3 CRELD2 FKBP9 MCFD2 NR3C1 CCT8 CCT4 PIM1 TXNDC5 LGALS8 SHARPIN COPB1 YWHAB MRM3 PSMB2 CASC3 PFDN1 VCL USP47 SPNS1 CDV3 COTL1 PRMT5 ALDOA ACAT2 GCSH MYO18A MDK H1-3 MAGOH ALCAM SDC4 COPS8 SPIN1 SRA1 LETMD1 TXNDC17 NFATC2IP LMNB1 PGAM1 RPL29 RBM8A SERPINH1 GDI1 PDIA3 CRIP1 COPA PTPA GTF2F2 SNRPA CCDC50 CNPY2 PSMB7 MRPL55 PRKCSH UBFD1 PLCH1 H1-5 HEBP2 EIF3J PTMS COL1A1 RAB3GAP2 NGDN PTPN23 SLC35E1 POGLUT1 PPME1 NIBAN2 RPL35 BHMT2 RPL23A GLOD4 MAT2B SCAND1 EDF1 PSMA3 IMPDH2 H4C1 PSMA2 CCT6A CD99 SASH1 CHTOP RPL10A LIMK2 C1orf159 EHD3 PSMA1 CALU PLS3 LDHB PDIA6 ACTN1 DCTPP1 DSC2 GSN PYGL S100A11 PTCD3 DNTTIP2 PFN1 HDGF LDHA MESD PDIA4 FABP5 MORF4L2 LRPAP1 SLC52A2 PURB HBA1 THRAP3 SDF2L1 DIAPH2 STMN1 ARHGEF7 CCT3 SH3BGRL3 WDR77 SRSF1 HMGN2 FKBP3 ABRACL CWC27 NDUFS4 COPS4 HNRNPA2B1 PAK2 BCLAF1 CARM1 WDR12 CCDC186 SMNDC1 BCL2L13 CIRBP HSPA5 UBE2K DCBLD2 TXNDC12 HSP90B1 FKBP2 FAM50A TSN PGP DPYSL5 AURKAIP1 CSNK2B AHNAK USO1 GNPAT STX12 UTS2 NDUFS6 USP36 H2AZ2 STMN2 CCN1 MTPAP NME2 MBLAC2 FRYL ABHD15 ANKRD50 VPS8 VAT1 ARHGAP10 TXNL4A CCT7 CABP7 CALCOCO1 AUH HSBP1 NIFK HSPA4 P4HB PNP PLIN3 EXOC6 TCP1 H2BC14 C1QBP NOP16 CCDC86 MYDGF HSPA8 HABP2 TRIM26 BRPF3 MRPL40 GNPDA1 RPL15 BTF3 ZDBF2 ERH PEPD RPL14 RPA2 GSS MPHOSPH10 NENF PPIA MANF RBM3 HNRNPC TPI1 RPL26 COL1A2 PARP8 HSF1 BAD QPRT HMGN3 CKS1B CCDC124 BOLA3 SERF2 GUF1 GDF15 PSMA4 SDC1 BASP1 PSMB6 HNRNPAB PSME2 LUC7L2 UBE2N PPIF POFUT1 CFL1 NAP1L1 YWHAZ DYNLRB1 MIF IGF2 RGN EZR MT2A UBE2V1 DENND4C CNBP SFN ISYNA1 PPIB MRPS33 G3BP1 EEF1G SOD1 C9orf78 CYCS EIF4B RPL26L1 FKBP10 MARCKS DCUN1D1 MTDH ZNF334 ZDHHC5 ALYREF PSMB3 MRPL12 ARGLU1 UTP23 COPG1 DNAJC8 CCT5 FDX1 PSMA6 GDI2 PSMB5 COPB2 TMA7 NUCLEOLIN ATP5MC1 SMIM15 CRIP2 CALM3 FLNA CLTB BCAR3 DNAH11 PSAT1 RALGAPA1 RPL7A PBDC1 PSKH1 RPL7 RPS21 TRAF1 SEPHS1 ERP29 FLNB PDCD10 CNPY3 PSMB1 DOP1B YWHAE TPM2 HMGN1 CACYBP TXN2 F10 GLIPR2 RPL27 LSM2 BRWD3 PPRC1 ATG2A FN1 FASN SERBP1 NT5DC1 GATC AFG1L MSN GLO1 NOP53 COX16 BHLHA15 CFH RBMX ZZEF1
